Paper: PMC12686180
Gene lists read by software from the paper's tables and supplementary files (Rummagene). Names were converted to human gene symbols, whatever the organism studied; row order is not kept.

Column: tcr-14-11-7758-supplementary.pdf-8-Gene
Genes (30): NNMT, PSMB9, MX1, NT5C3A, SAMD9, OASL, PSMB8, LY6E, ISG20, PARP12, OAS2, OAS3, RAMP3, LGALS3BP, NMI, RSAD2, PCDHGA4, PLSCR1, NEXN, RNF213, NLRC5, LAP3, MCUB, PML, RTP4, MX2, MSRB1, OGFR, PARP14, PARP9

Column: tcr-14-11-7758-supplementary.pdf-8-Gene_1
Genes (28): TXNIP, SAMD9L, TNFSF10, STAT2, STAT1, SERPING1, TRIM69, TYMP, SP140L, USP18, SH3KBP1, ZC3HAV1, TRIM22, TMEM140, SPATS2L, SP110, TAP2, UBB, SELENOP, ZNFX1, SP100, XRN1, UBE2L6, TAP1, WARS1, SHISA5, ZBP1, XAF1

Column: tcr-14-11-7758-supplementary.pdf-9-Unnamed_1
Genes (22): EFNA3, NGEF, FYN, PIK3R6, EPHA1, FGR, PIK3CG, ROCK1, EPHA5, EPHA8, PLCG1, EPHA3, PIK3R5, RHOA, LYN, EPHA2, EPHA7, LCK, EFNA5, EPHA6, HCK, EPHA4

Column: tcr-14-11-7758-supplementary.pdf-9-F11R
Genes (20): ITGAV, FARP2, RAC1, NECTIN2, NECTIN1, PDGFB, TLN1, ITGB3, PIK3CA, PTK2, IQGAP1, PIK3R1, RAP1B, PTPRM, SRC, PDGFRB, PIP5K1C, NECTIN3, RAP1A, PVR

Column: tcr-14-11-7758-supplementary.pdf-10-Gene
Genes (8): EFNA2, CRK, EFNA1, CBL, BLK, CDK5, CRKL, ARHGEF15

Column: tcr-14-11-7758-supplementary.pdf-10-Unnamed_1
Genes (7): AFDN, CLDN1, CDC42, CDH1, CTNNB1, CRK, CTNNA1
